Paper: PMC12038834
Gene lists read by software from the paper's tables and supplementary files (Rummagene). Names were converted to human gene symbols, whatever the organism studied; row order is not kept.

Column: np4c01266.nxml-Table_1-ROI_C
Genes (7): C2, C3, C4A, C5, C6, C7, C9
